Paper: PMC13682392
Source: Rummagene, which extracts columns of genes from supplementary tables. Genes are given as human symbols even where the study used another organism, and not in the table's order.

Column: v1.xml-Table_1-Gene
Genes (12): ACAT2, CYP51A1, DHCR24, EBP, HMGCR, HSD17B7, MSMO1, SC5D, SCAP, SNX10, SREBF1, SREBF2
